Paper: PMC8947124
Source: Rummagene, which extracts columns of genes from supplementary tables. Genes are given as human symbols even where the study used another organism, and not in the table's order.

Column: pone.0265756.s007.xlsx-Table_of_content-S1
Caption: S1 Table in **S2 File**  (XLSX)  Click here for additional data file
Genes (18): RPS24 RPS15 RPS27 RPS23 RPS20 RPS17 RPS29 RPS18 RPS25 FAU RPS28 RPS19 RPS26 RPS16 RPS13 HTR1E RPS5 RPS21
